Gene lists read by software from the paper's tables and supplementary files (Rummagene). Names were converted to human gene symbols, whatever the organism studied; row order is not kept.

Genes (792): AARSD1 AATF ABCG1 ABCG2 ABHD13 ABHD5 ABTB2 ACAD10 ACBD7 ACCS ACE2 ACER1 ACIN1 ACOT9 ACR ACRBP ACTMAP ADAMTS7 ADAMTSL1 ADAP2 ADGRE1 ADGRL1 ADGRL2 ADRB3 AFG2B AFMID AGAP5 AGBL5 AHCY AICDA AK8 ALDH1A1 ALK ALKBH2 AMBN ANAPC5 ANK3 ANKRD24 ANKS3 ANO1 APEX1 APLP2 AQP10 ARHGAP1 ARHGAP21 ARL1 ARMH4 ARSA ASAP2 ASCL1 ASPHD2 ASTN1 ATAD3C ATF6 ATF6B ATP2A1 ATP6AP1 ATPSCKMT ATXN2 AURKAIP1 AUTS2 AZI2 B3GALT2 B3GALT4 B4GALNT3 BCAT1 BEGAIN BEND7 BIRC2 BMAL1 BMI1 BORCS5 BRAP BRICD5 BRK1 BTBD10 BTG1 BTN2A1 C10orf62 C11orf58 C14orf93 C21orf58 C5AR2 C5orf47 C9orf43 CACNA1F CALD1 CALHM2 CAMKMT CAPN7 CBARP CBX3 CCDC14 CCDC141 CCDC150 CCDC160 CCDC174 CCDC191 CCDC40 CCDC57 CCDC87 CCNL2 CCNY CCS CD59 CD82 CDAN1 CDC5L CDCP1 CDH11 CDK3 CDKN1A CDKN2A CDKN2B CDYL CEP112 CEP20 CEP290 CFAP210 CFAP43 CFAP52 CFAP68 CFAP69 CFAP91 CGA CHTF18 CKMT1A CLBA1 CLEC18A CLEC2D CLIC4 CLN6 CLP1 CMC1 CMTM6 COASY COL1A2 COL20A1 COL3A1 COL4A2 COQ5 COX15 COX19 CPQ CRB2 CREM CSKMT CSPG5 CSRNP1 CSRP1 CTNNB1 CTSD CXCL2 CYB5R3 CYP27C1 D2HGDH DAG1 DCLK2 DDR2 DDX11 DDX39A DDX5 DDX51 DDX54 DDX55 DDX56 DEFA1B DEPDC4 DGUOK DHRS9 DKK3 DLX2 DMPK DNAAF19 DNAH12 DNAJC2 DNASE1L1 DNM1 DOK5 DPH3 DRAM1 DRC1 DST DUSP16 DUSP7 DUT DZIP3 EARS2 ECE1 ECM1 EFCAB10 EFCAB3 EIF1B ELP3 EMC1 EMC3 EMC4 EMP1 ENO3 EPB41L2 EPHA2 EPHA8 ERAS ERRFI1 ESR2 ETS1 EXOSC5 EXT2 FAM131A FAM163A FAM186A FBLN7 FBN1 FBXL3 FBXL6 FBXL8 FBXO15 FBXO3 FEZ2 FGD1 FGF5 FHL1 FKBP4 FLI1 FOXD4 FOXF2 FOXJ1 FOXL1 FOXP1 FST FSTL1 G3BP2 GABBR2 GALNT16 GALNT5 GARIN5A GAS2L1 GBA1 GCN1 GDF9 GJA3 GLB1 GLT8D1 GLUL GNAI2 GPC1 GPR161 GPR45 GPR85 GPR87 GPRASP3 GPRC5D GREB1L GRHL3 GRIK3 GRK3 GRK4 GRP GSDMA GSTM5 H1-5 H2AC11 H2AC16 H2AC17 H2AC7 H2AC8 H2BC17 H2BC18 H3C11 H3C12 H3C13 H3C2 H3C3 H4C16 HEMK2 HEPH HEXD HEXIM1 HEXIM2 HHIPL1 HKDC1 HMGN3 HNF1A HNRNPC HOATZ HRH1 HS6ST3 HSF4 HSPD1 HSPE1 HTRA1 HYAL3 HYPK IBSP IFT80 IFT81 IL17RA IL17RC IL20 IMMP2L INA INO80B INSYN1 INTS11 INTS14 IPO4 IQCF1 IQCN IQSEC1 IQSEC3 IRS4 ISM1 ITFG1 ITGA2 ITGB1BP2 ITGB3 ITPRIPL2 ITSN1 IVD JCAD KANK4 KAT2A KCNAB3 KCNJ12 KCNMB3 KCNQ2 KCTD19 KIAA0319 KIAA0513 KIF24 KIR2DL1 KIR2DL3 KLC1 KLHDC8A KLHDC8B KLHL18 KLHL4 KLRG2 KNTC1 KPNA7 KRT12 KRT14 KRT39 KRTAP5-6 KRTDAP KXD1 KYAT3 LAMA2 LAYN LCA5L LDLR LEKR1 LGALS9C LIAS LINGO2 LIPT2 LMNA LOC728392 LOXL2 LPAR4 LPL LRP10 LRRC17 LRRC36 LRRC45 LRRTM3 LTA4H LTB4R LTBP1 LUZP1 LY6K LZTS1 MACF1 MAFA MAP1B MAP2K6 MAP4K4 MATCAP2 MBP MCF2L2 MCMDC2 MCUB METRNL METTL17 MICAL2 MIS18A MIX23 MKRN2 MKRN3 MKX MLEC MLF1 MMGT1 MMP14 MNS1 MNT MORN3 MORN5 MOSPD1 MPI MPZL3 MRGPRE MRM1 MRPL20 MRPL21 MRPL42 MRPL45 MRPS33 MRPS35 MT1G MTAP MTARC1 MTCH1 MTERF2 MTMR2 MTMR6 MTRFR MUL1 MXRA7 MYADML2 MYH3 MYH7B MYH9 MYL2 MYL5 MYO5A NACA NAP1L4 NAPSA NAV1 NDEL1 NDUFB4 NEO1 NEURL2 NEXN NFYB NGDN NGF NHEJ1 NIT2 NLK NLRP11 NLRP2 NLRP7 NMNAT3 NMRAL1 NOB1 NOPCHAP1 NPC1L1 NPIPB3 NPTXR NPY1R NRP2 NRXN3 NTNG1 NUBP2 NUP37 NUSAP1 NXPH2 ODAD4 OGFOD2 OGG1 OIP5 OLFML1 OPN1SW OR10A3 OR10AD1 OR2B2 OR2B6 OSBPL5 OSBPL6 OSCAR OXR1 P2RY11 P4HA2 PABPC4L PAN2 PARP16 PARVB PAXBP1 PCP2 PDCD2L PDCD6 PDCD6IP PDYN PEA15 PEAR1 PEBP4 PEG3 PEX12 PEX19 PHB2 PHKG2 PHLDA2 PIGP PIGT PINK1 PIR PJA1 PLAT PLCXD3 PLEKHB2 PLEKHM1 PLIN3 PLXDC2 PLXNA2 PMS2 PNLDC1 PODXL POLDIP2 POLE POSTN POTEE POU3F3 POU4F3 PPCDC PPIL3 PPP1R36 PRDM15 PRICKLE2 PRIMA1 PRKG1 PRMT5 PRODH PRR22 PRRX1 PRSS23 PRTN3 PSAP PSMA4 PSMA6 PSME1 PSME2 PTGES3 PTH2R PTK7 PTPN1 PTPN23 PTPRA PTRH2 PUS1 PYROXD2 QRFP QRICH1 QRICH2 QSOX1 R3HDML RAB11FIP5 RAB22A RAB3B RAB3D RAB3IP RAB9B RAD52 RAD9B RAI2 RALB RAN RANBP9 RASA3 RASGEF1A RBFOX2 RBM14 RBM19 RBMX RBPMS2 RECQL5 REEP1 REEP2 REPIN1 RFC4 RFLNB RGS14 RHAG RHBDL3 RIN2 RIOK3 RIPK1 RNF139 RNF152 RNF180 RNF185 RNF19B RNF31 RNF39 RNF43 RNF8 RNFT2 RPAP1 RPL24 RPL36AL RPL6 RPLP0 RPS2 RPS6KL1 RPS7 RPUSD2 RRAGC RRBP1 RRP1 RRP1B RSKR RSL1D1 RSL24D1 RSPH1 RTBDN RTKN SATB1 SCAND3 SCARA3 SCUBE3 SCX SEC22C SEMA3A SERINC3 SERPINA12 SERPINB2 SERPINF2 SESTD1 SETD4 SETD7 SFRP1 SFSWAP SFTPA2 SGMS2 SH3TC1 SHANK3 SHARPIN SHROOM2 SIRPB2 SLC12A5 SLC16A6 SLC17A5 SLC1A3 SLC23A1 SLC27A6 SLC35F4 SLC35G6 SLC39A13 SLC39A5 SLC4A5 SLC5A8 SLC9A1 SLC9B1 SLC9D1 SLFN13 SLIT2 SLX1B SMARCD1 SMCO1 SMIM3 SMPD1 SMPD2 SMURF1 SMURF2 SNAI2 SNIP1 SNRPA SNRPF SNUPN SORCS2 SOX21 SPARC SPATA22 SPECC1L SPIN2A SPRR2A SPRY4 SRGAP1 SRP14 SRPRA SRRD SRRM5 SRSF12 STAM STARD8 STIM1 STPG3 STS STX2 SUB1 SUDS3 SUN2 SYCE1 SYNGR2 SYT9 TAC4 TAFA4 TAL2 TAMM41 TAS2R20 TAS2R4 TBC1D10A TBC1D3 TBC1D3B TBX6 TCAP TCEAL6 TEKTIP1 TEPSIN TERB1 TEX9 TFAP4 TGFB3 TGFBR2 TGIF1 THOC1 THSD7A THUMPD3 TIGD1 TIGD7 TIMMDC1 TM6SF1 TM9SF2 TMBIM1 TMCO4 TMEM184B TMEM185A TMEM233 TMEM236 TMEM43 TMEM97 TMEM9B TMPPE TOP2B TPP1 TPPP3 TRAM2 TRIL TRPV3 TSPAN12 TSPAN6 TSPAN9 TTC23L TTLL10 TTLL6 TTLL9 TUB TUT1 U2AF1 UBE2E1 UGGT2 UNG UPK3BL1 USP35 USP40 UXS1 VAMP2 VCX VGLL4 VMA12 WDR24 WDR47 WDR5B WDR72 WDR89 WDR90 WFIKKN1 WLS YJEFN3 YWHAB ZACN ZBBX ZBTB47 ZC3H3 ZCCHC24 ZCRB1 ZDHHC11 ZDHHC3 ZDHHC5 ZFP42 ZFYVE19 ZGLP1 ZHX3 ZMYM6 ZNF140 ZNF154 ZNF174 ZNF219 ZNF263 ZNF423 ZNF676 ZNF695 ZNF705A ZNF727 ZNF75A ZNF830 ZNF85 ZNG1A ZNHIT3 ZSCAN10 ZSCAN4
Column: aging-15-204601-s003.xlsx-CHOL-Table2_Differential_expression_genes_related_CDKN2A_in_TCGA-CHOL
Caption: DEGs between the low and high CDKN2A subgroups of each cancer was summarized in **Supplementary Table 2**

Genes (2260): A1CF AAAS ABCA1 ABCA6 ABCA9 ABCB4 ABCC10 ABCC12 ABCC9 ABHD15 ABHD17B ABTB1 ACAA1 ACAD9 ACADL ACADSB ACAT1 ACAT2 ACBD5 ACCS ACKR5 ACOT1 ACOT7 ACOX1 ACTL6A ACTL8 ACTR1A ACTR1B ACY3 ACYP1 ADAM29 ADAM32 ADAMTS20 ADAMTS7 ADAMTSL3 ADCY2 ADCY4 ADCY6 ADD1 ADGRB1 ADGRD1 ADGRE3 ADHFE1 ADM ADORA2A ADPRH AFG2B AGAP4 AGAP5 AGAP6 AGMO AGO4 AGPAT4 AGPAT5 AGXT AIG1 AKAP19 AKAP7 AKR1C4 AKR1E2 AKTIP ALDH18A1 ALDH1L1 ALDH2 ALDH4A1 ALDH5A1 ALDH8A1 ALDOA ALDOB ALG11 ALG9 ALKBH4 ALOX15 ALOX15B ALPK3 AMDHD2 AMHR2 AMMECR1 ANAPC16 ANG ANGPT4 ANKAR ANKRD13A ANKRD13D ANKRD28 ANKRD33 ANKRD42 ANKRD49 ANKRD53 ANKS1A ANKS4B ANLN ANO10 ANO3 ANP32B ANP32E ANTXR2 ANXA11 ANXA7 AOC2 AP1S1 AP2M1 AP2S1 AP3M1 APEX2 APLF APOBEC2 APPL1 AQP12A AQP12B AQR AR ARCN1 ARFGAP3 ARFGEF3 ARHGAP11A ARHGAP12 ARHGAP21 ARHGAP42 ARHGEF10L ARHGEF12 ARHGEF17 ARID5B ARIH1 ARL1 ARL14EP ARL4C ARL6IP1 ARMS2 ARNT2 ARPC1A ARPC5L ARTN ASB14 ASB6 ASB8 ASCL4 ASF1B ASIC1 ASMTL ASNS ASPA ASPDH ASPM ASPNAT ASXL3 ATAD2 ATAD3C ATAT1 ATF6 ATF7IP2 ATG2B ATM ATP1B3 ATP2C2 ATP5MF ATP5PO ATP6V1A ATP6V1B1 ATP6V1C1 ATP6V1E2 ATP8A1 ATXN2 AURKA AZI2 B3GALNT1 B9D1 BAHCC1 BAIAP2L1 BARD1 BAX BBLN BBS5 BCDIN3D BCKDHA BCL2L12 BCL6B BCL7B BCLAF3 BEAN1 BEND7 BEST1 BICRAL BIN1 BIRC2 BLTP3A BMERB1 BMI1 BMP10 BMP7 BMPER BMPR1A BMPR2 BNIP5 BOLA2 BPIFA2 BRCC3 BRI3BP BRIP1 BRIX1 BRMS1L BSCL2 BST1 BTAF1 BTBD8 BTBD9 BTN1A1 BTN2A1 BTN2A2 BTNL8 BTRC BUB1 BUB1B BUD13 C10orf88 C11orf24 C11orf68 C11orf71 C12orf42 C16orf46 C17orf67 C19orf12 C1QL1 C1QL3 C1orf198 C20orf203 C21orf91 C3orf18 C3orf49 C4BPB C5orf22 C5orf34 C5orf58 C6orf163 C6orf47 C6orf52 C8orf33 C9orf40 C9orf72 C9orf85 CA6 CAAP1 CACNA1A CACNA1F CACNB2 CADPS CALCOCO1 CALCOCO2 CALML3 CAMK2G CAMSAP2 CAMTA1 CAPN3 CAPN8 CAPN9 CARD14 CARF CARTPT CASR CASTOR1 CASTOR2 CATSPER1 CATSPER3 CATSPERB CATSPERT CBFA2T3 CBLN3 CBR1 CBR4 CBS CC2D2B CCDC126 CCDC141 CCDC144A CCDC150 CCDC152 CCDC154 CCDC158 CCDC171 CCDC172 CCDC174 CCDC181 CCDC185 CCDC186 CCDC24 CCDC25 CCDC50 CCDC6 CCDC66 CCDC68 CCDC73 CCDC82 CCDC89 CCDC90B CCDC92 CCKAR CCL20 CCN5 CCNA2 CCNB1 CCNB2 CCNB3 CCNE1 CCNE2 CCNF CCNJ CCNP CCNY CCR3 CCR9 CCSER2 CD163L1 CD2AP CD320 CD55 CDA CDC14C CDC20 CDC25C CDC45 CDC50A CDC7 CDCA2 CDCA4 CDCA7 CDCA7L CDCA8 CDCP1 CDH17 CDH24 CDK2 CDK4 CDK5RAP2 CDKN1B CDKN2A CDKN2B CDKN2C CDKN3 CDRT4 CDT1 CEACAM16 CELF4 CELSR2 CENPI CENPK CENPL CEP112 CEP126 CEP135 CEP290 CEP85 CERS2 CERS5 CERS6 CFAP47 CFAP68 CGNL1 CHAF1B CHCHD3 CHCHD4 CHCHD7 CHLSN CHMP6 CHORDC1 CHRAC1 CHRM5 CHRNE CHST10 CHST5 CIART CIDEC CIRSR CIZ1 CKAP2 CKAP2L CKB CKS2 CLC CLCC1 CLCN4 CLCNKA CLEC16A CLIC2 CLK1 CLK3 CLN6 CLSPN CLSTN1 CMA1 CMTM5 CMTR1 CNIH2 CNOT6L CNR1 CNTD1 CNTLN CNTNAP3 CNTNAP4 CNTNAP5 COG1 COG7 COL11A2 COL21A1 COL28A1 COL4A4 COMMD2 COMMD4 COMMD7 COPB1 COPS6 COQ4 CORIN CORO1B CORO7 COX18 CPAMD8 CPLANE1 CPS1 CPSF2 CPSF4 CRACR2A CREB3L1 CREB3L2 CREBL2 CREBZF CRISP2 CRISP3 CRP CRPPA CRTC3 CRY2 CRYL1 CSGALNACT2 CSKMT CSRNP2 CSRP1 CST3 CSTF2 CT45A3 CT45A5 CT45A6 CT55 CT83 CTBP2 CTDSPL2 CTNNA3 CTPS1 CTSV CUBN CUL3 CUL4A CUL7 CUL9 CUZD1 CWC15 CXCR2 CYB561 CYB5R3 CYB5R5 CYBC1 CYFIP2 CYP11A1 CYP2A7 CYP2B6 CYP2C8 CYP2C9 CYP3A5 CYP46A1 CYP4A11 CYP4Z1 CYP7B1 CYP8B1 DALRD3 DAND5 DARS2 DAZL DBF4B DCAF11 DCAF17 DCAF8 DCAF8L2 DCBLD2 DCTPP1 DDAH2 DDHD1 DDI1 DDIT4L DDX23 DDX31 DEAF1 DEMA1 DENND10 DENND2D DENND5B DENND6B DEPDC1 DEPDC1B DEPDC7 DEUP1 DEXI DFFA DGAT1 DGKQ DHRS1 DHRS11 DHRS12 DHX29 DHX32 DIAPH1 DIP2C DIRAS2 DIS3L DIS3L2 DKC1 DLG2 DLGAP5 DLST DMAC1 DMBX1 DMP1 DMRT1 DMRT2 DMRTA1 DMXL2 DNAAF3 DNAH1 DNAJA4 DNAJB12 DNAJC1 DNAJC14 DNAJC15 DNAJC27 DNAJC4 DNM1 DNM1L DNMT1 DOCK1 DOCK3 DOK4 DOLPP1 DONSON DOP1A DORIP1 DPAGT1 DPF1 DPH5 DPH6 DPM2 DPY19L2 DRAM1 DRC11 DSC3 DSCC1 DSN1 DSPP DTL DTX1 DTX3L DTX4 DUSP18 DUSP3 DUT DYNC1I2 DYNC1LI1 DYNC2I2 DYNLT2 DYNLT2B DYRK4 E2F1 E2F7 ECD ECHDC2 ECT2 EEA1 EEIG1 EEPD1 EFCAB13 EFCAB14 EID1 EIF1AX EIF2B4 EIF2S1 EIF3A EIF3C EIF4B EIF4E3 ELAVL2 ELF4 ELMO2 ELMOD3 ELOC ELOVL5 EMC9 ENO1 ENPEP ENTR1 EP400 EPB41L5 EPB42 EPC1 EPHA10 EPHB4 EPM2AIP1 ERBB2 ERBB3 ERCC6 ERICH4 ERICH5 ERMARD ERMP1 ERO1B ERVFRD-1 ESCO2 ESRP2 ETFB ETFBKMT ETNK2 ETV4 EVC EVC2 EVI5 EXD1 EXD2 EXOC2 EXOC7 EXOSC2 EXOSC3 EXTL3 EZH2 F11 F2 FAAH FAAH2 FADS3 FAF1 FAHD2A FAM111B FAM149B1 FAM170A FAM171A1 FAM174A FAM174B FAM177B FAM216A FAM217B FAM234B FAM43A FAM47C FAM47E FAM76B FAM78B FAM86B2 FAM8A1 FAM9B FANCB FANCC FANCI FANCL FANCM FANK1 FARP2 FAT4 FBH1 FBXL2 FBXL20 FBXL4 FBXO16 FBXO17 FBXO3 FBXO45 FBXO5 FBXO6 FBXO7 FBXW4 FBXW8 FCF1 FDX1 FEN1 FGF10 FGFBP1 FHIP2A FIGNL1 FIGNL2 FILIP1 FITM2 FLNC FMO3 FN3K FNBP1L FNBP4 FOCAD FOXD4L1 FOXM1 FOXP1 FOXP4 FRMD5 FSCN2 FSD2 FSTL1 FTHL17 FUT4 FXYD2 FXYD4 FYCO1 FYRD1 FZD10 FZD4 G0S2 G3BP1 G6PC3 GAB4 GABBR1 GABBR2 GABRA5 GABRB3 GABRG3 GABRP GABRR1 GABRR2 GAL3ST1 GALNT11 GALNT12 GALNT14 GARIN1A GARIN6 GART GASK1A GATA2 GBA3 GBGT1 GCM1 GCNA GCOM1 GCSAML GDAP1 GFOD2 GFRAL GGA1 GGH GHRL GIGYF2 GINS2 GINS3 GIP GIT2 GJC1 GJC2 GKAP1 GLDC GLIPR1L1 GLIPR1L2 GLIS2 GLYATL3 GMEB2 GMPS GNAT2 GNPDA1 GNPTAB GOLGA3 GOLGA4 GOLGA5 GOLGA8B GON7 GOPC GORASP1 GORASP2 GP9 GPAA1 GPATCH11 GPD1L GPHN GPLD1 GPM6B GPR107 GPR137 GPR137C GPR142 GPR148 GPR151 GPR156 GPR179 GPR35 GPR45 GPR6 GPR78 GPR83 GPR85 GPRASP1 GPRC5C GPRIN1 GPRIN2 GPSM2 GPX3 GPX7 GRAMD1A GRAMD1B GRAMD2B GREB1L GRID2IP GRIK5 GRIN2A GRM4 GRSF1 GRTP1 GRWD1 GSDMB GSK3B GSR GSS GSTO2 GTF3C4 GTF3C5 GUCA1B GUCA2A GUCA2B GUCY2C GYPB GYPC GYPE H1-10 H1-6 H1-7 H2AC17 H2AZ1 H2AZ2 H2BC11 H2BC12 H2BC17 H3C10 H3C14 H4C14 H4C8 HAAO HACD4 HACE1 HAGH HAL HAO2 HAS3 HAUS2 HAUS6 HAVCR1 HBM HDAC11 HDAC7 HDAC9 HDGF HECTD2 HECTD4 HECW2 HELLS HERC1 HERC4 HERC5 HEXIM1 HFE HGSNAT HHIPL1 HIBCH HID1 HIF1AN HINT3 HIPK4 HIVEP2 HJURP HJV HMGA2 HMGB2 HMGN2 HMGN3 HMGN4 HMMR HMX2 HNF4A HNMT HNRNPK HNRNPR HOMEZ HOOK1 HOOK3 HOXA2 HOXA4 HOXA9 HOXB2 HOXB6 HOXD8 HPN HPS6 HPX HRAS HSD17B12 HSD3B1 HSF5 HSP90AA1 HSPA1L HSPB2 HSPB9 HTR2C HVCN1 IARS1 IBTK ICA1L IDE IFFO1 IFI27L1 IFI6 IFNA1 IFNA13 IFNE IFNGR1 IFT74 IFT88 IGF2BP2 IGFBP2 IGFBP6 IGIP IGLON5 IGSF22 IKBKB IKZF4 IL1R1 IL1R2 IL2 IL22RA1 IMPG1 INCA1 INHA INO80D INPP1 INPP4A INPP5A INPP5F INPP5J INSC INTS15 INTS7 IPO4 IPO9 IQCB1 IQCC IQCF1 IQCF6 IQCH IQSEC1 IRAK1 IRAK1BP1 IRF5 IRGQ ISCU ISG15 ISY1 ITGA10 ITGB3BP ITIH6 ITPRIPL2 ITSN2 IWS1 IYD IZUMO2 JAZF1 JHY JPH1 JRKL KANSL1L KCNAB1 KCNG3 KCNIP2 KCNIP3 KCNJ1 KCNK2 KCNK4 KCNK9 KCNQ4 KCTD14 KCTD18 KCTD19 KCTD20 KCTD3 KCTD4 KCTD9 KIAA0586 KIAA1958 KIF14 KIF1B KIF3A KIF4A KIF4B KIF5B KIFBP KIRREL2 KLB KLC2 KLC4 KLF8 KLHDC1 KLHDC9 KLHL10 KLHL3 KLHL41 KLHL9 KLK4 KLKB1 KLLN KNL1 KNSTRN KPTN KRABD3 KRT40 KRT7 KRT73 KRT81 KRT86 KRTAP10-2 KRTAP3-1 KRTAP4-2 KSR1 KXD1 KYAT1 L2HGDH L3MBTL3 LAGE3 LAMP1 LARP4 LARS2 LATS2 LCN12 LDB3 LDHC LEMD2 LGALS4 LGALS7 LGALS7B LGSN LIN52 LINGO2 LINGO4 LIPJ LIPN LLGL2 LMBR1L LMBRD1 LMNB1 LMO1 LMTK1 LNP1 LOC728392 LONP2 LONRF2 LOXHD1 LOXL1 LPA LPAR6 LRG1 LRIT3 LRR1 LRRC2 LRRC27 LRRC41 LRRC55 LRRC57 LRRC61 LRRC66 LRRC8A LRRC8D LRRIQ4 LRRN4 LRWD1 LTA4H LTK LTV1 LUC7L LUZP4 LVRN LY6G5C LYRM9 MACO1 MAGEA10 MAGEA9B MAGEC2 MAGEE2 MAMLD1 MAMSTR MAN1B1 MAN2A2 MAN2C1 MAP10 MAP2K4 MAP3K5 MAP4K4 MAP6 MAP7D3 MAP9 MAPDA MAPK6 MAPK8IP3 MAPKAP1 MAS1L MASTL MAT1A MAZ MBLAC2 MCCC2 MCF2L2 MCHR2 MCM2 MCM4 MCM5 MCM6 MCM7 MCOLN3 MCPH1 MCTS2 MCUB ME3 MED17 MED23 MED30 MEGF6 MELK MELTF METTL2B METTL3 MFHAS1 MFSD6L MGAT4A MGAT4C MIA3 MIF4GD MIX23 MKRN2 MLF1 MLLT3 MLNR MLPH MMP24 MMP26 MNAT1 MOB1B MOCOS MON2 MORN4 MPC1 MPHOSPH8 MPHOSPH9 MRAS MRE11 MRI1 MROH7 MROH8 MRPL13 MRPL35 MRPL37 MRPL52 MRS2 MRTO4 MS4A15 MS4A6E MSANTD1 MSANTD2 MSH2 MSRB2 MST1 MSTN MTAP MTARC2 MTBP MTHFD1 MTLN MTMR14 MTMR3 MTPAP MTRES1 MUC1 MUC6 MUCL3 MVK MVP MX1 MYADML2 MYBPC1 MYH1 MYH2 MYH3 MYH4 MYL9 MYLK4 MYO15A MYO15B MYO18A MYO19 MYO1C MYO5B MYO6 MYOZ1 MYOZ3 MYPN MYRF NAA10 NAA35 NAA50 NAALAD2 NAALADL1 NACA NAGA NALCN NAP1L4 NAPRT NAT10 NAT2 NAT9 NBPF15 NBPF4 NBPF6 NBR1 NCAPG NCAPG2 NCAPH2 NCBP1 NCOA4 NCS1 NDC80 NDRG4 NDST2 NDUFA7 NDUFS6 NEB NEBL NEIL1 NEK2 NELFB NFKBIE NFYA NGF NGLY1 NHERF2 NHERF4 NHLH1 NHLRC1 NHSL2 NINL NIPAL3 NKAPL NKX2-4 NKX3-2 NLGN3 NLRP1 NLRP2 NLRX1 NMT2 NMUR2 NOD1 NODAL NOL4L NONO NOP9 NOVA1 NOX5 NOXO1 NPAS1 NPAS3 NPFF NPR2 NPRL3 NR1I2 NR6A1 NRBP1 NSMCE1 NT5DC2 NTAQ1 NTMT1 NTN4 NUAK2 NUB1 NUCKS1 NUDT19 NUDT21 NUDT4 NUP155 NUP188 NUP205 NUP62 NUSAP1 NUTM2A NUTM2D NXF2B NXPH4 OAZ2 OAZ3 OCA2 ODAPH OGA OIP5 OIT3 OLAH ONECUT2 OPRL1 OPTC OPTN OR10A4 OR10AD1 OR10H5 OR11G2 OR13A1 OR13H1 OR1L4 OR2AG2 OR2B6 OR2C1 OR2T5 OR3A2 OR51B5 OR52L1 OR52N2 OR56A1 OR56A5 OR56B1 OR5M11 OR5P2 OR6B2 OR6K3 OR8S1 OR9A4 ORC1 OSBP OSBPL3 OSBPL6 OSBPL9 OSCP1 OTOF OTOP1 OTUD6B OVGP1 OXCT1 OXCT2 OXR1 PABPC5 PACSIN1 PAGE2 PAGE2B PAGE5 PAGR1 PALB2 PAN2 PAN3 PANX2 PAOX PAPSS2 PAQR9 PARD3B PARP15 PARP16 PARP2 PARP3 PARVA PARVB PARVG PBX2 PCBD1 PCBP3 PCDH12 PCDHGA11 PCDHGA12 PCDHGA2 PCDHGA3 PCDHGA5 PCDHGA8 PCDHGB6 PCGF5 PCID2 PCLAF PCNA PCSK6 PCTP PCYOX1L PDCD6IP PDCL2 PDE12 PDE1B PDE1C PDE4A PDE5A PDE8A PDGFA PDHX PDXP PDZD8 PDZRN4 PEAR1 PEBP1 PEX11B PEX16 PEX39 PGAP2 PGD PGLYRP4 PGM3 PGR PHETA1 PHETA2 PHEX PHF19 PHF21A PHF21B PHIP PHLPP2 PHTF2 PHYH PICALM PIGG PIK3C2A PIKFYVE PIMREG PIN1 PINK1 PINX1 PIP4K2B PIP4P2 PIWIL4 PJVK PKD1L2 PKDCC PKHD1 PKIG PKNOX2 PLAA PLAC8L1 PLAGL1 PLCXD1 PLEKHA8 PLET1 PLGLB2 PLIN1 PLIN5 PLK1 PLPP5 PMAIP1 PMF1 PMFBP1 PNISR PNMA3 PNMT PNP PNPLA7 PNRC1 POLA1 POLD1 POLD2 POLD3 POLD4 POLE2 POLE3 POLE4 POLI POLN POLR1E POLR2J3 POLR3D POM121L2 PON3 POP5 POT1 POU2AF2 POU6F1 PPAT PPP1CC PPP1R9A PPP2R2A PPP2R2D PPP3CB PPP5C PPY PRAG1 PRAMEF12 PRAMEF8 PRC1 PRCD PRCP PRICKLE4 PRIM1 PRKAG2 PRKAR1A PRKCD PRKDC PRKN PRKX PRL PRMT5 PROKR1 PRPF4 PRPH2 PRPS1 PRPS2 PRPSAP2 PRR13 PRR18 PRR7 PRRC1 PRRT1 PRSS16 PRX PRXL2B PSAT1 PSEN2 PSIP1 PSMA8 PSMB7 PSMC3IP PSMD6 PSRC1 PTAR1 PTCH2 PTCHD1 PTDSS1 PTEN PTGDR PTGER3 PTGR1 PTH2R PTHLH PTMS PTPN20 PTPRM PTPRQ PTPRR PTPRZ1 PTTG1 PUM3 PWP1 PWP2 PXMP2 PXT1 PYGM PYROXD1 RAB11FIP2 RAB11FIP5 RAB15 RAB17 RAB1A RAB29 RAB3C RAB40A RAB40AL RAB5A RAB5B RAB6C RABGAP1L RABL3 RABL6 RAD21 RAD50 RAD54B RAE1 RAG1 RAI2 RANBP1 RANBP2 RAP2B RAPGEF2 RASA1 RASGEF1C RASSF5 RB1 RBBP5 RBBP7 RBBP8 RBL1 RBL2 RBM10 RBM15 RBM43 RBMS2 RBMX2 RCBTB1 RCC1 RCC2 RCL1 RDH16 REEP1 REEP4 REG3G RELA REPIN1 RERGL RESF1 RET RETSAT REXO4 RFC1 RFC2 RFC4 RFNG RFPL3 RFTN2 RFX3 RFX6 RFXANK RGMA RGN RGPD1 RGPD3 RGPD4 RGPD5 RGPD6 RGS11 RGS9 RHBDF1 RHEBL1 RHOQ RIC3 RIDA RILPL1 RIMS2 RIN3 RIPK1 RIPK3 RIPOR1 RMC1 RMI1 RMI2 RNASE4 RNASET2 RNF10 RNF103 RNF112 RNF135 RNF144B RNF146 RNF149 RNF168 RNF180 RNF207 RNF214 RNF215 RNLS RNPEPL1 ROBO3 RORC RPA1 RPA3 RPAP3 RPL3L RPS12 RPS24 RRAS2 RRM1 RRM2 RRP1 RS1 RSPH6A RTL5 RTL8B RTL8C RTP3 RTTN RUFY2 RUFY3 RUMY1 RUMY2 RUMY4 RUNX1T1 RUVBL1 RUVBL2 RWDD2A RXFP2 RXRB RXYLT1 S100A7 SACK1G SACM1L SAE1 SAGE1 SAMD1 SAMD10 SAPCD2 SARM1 SATB2 SAYSD1 SCAMP2 SCCPDH SCD5 SCGB1D1 SCML2 SCN11A SCN2A SCUBE2 SEC16B SEC23IP SEC24B SEC24C SEC31A SEC31B SEC61A2 SEC63 SECISBP2 SELENOP SEMA4G SENP3 SENP6 SEPTIN4 SERGEF SERPINA6 SERPINB12 SERTAD3 SET SF3B1 SFXN1 SFXN5 SGK2 SGPP1 SH2D3A SH2D3C SH2D4B SH2D5 SH2D7 SH3BP5 SH3D19 SH3GLB1 SHMT1 SHMT2 SHOC2 SHROOM2 SHROOM4 SHTN1 SIAE SIDT2 SIGLECL1 SIPA1L1 SIRT1 SIRT7 SIVA1 SIX4 SKA2 SKAP1 SKP2 SLC14A2 SLC16A2 SLC16A4 SLC18A2 SLC18B1 SLC1A5 SLC22A14 SLC22A25 SLC25A11 SLC25A25 SLC25A27 SLC25A34 SLC25A40 SLC25A41 SLC29A3 SLC2A1 SLC30A8 SLC31A1 SLC35A1 SLC35B3 SLC35C1 SLC35F1 SLC39A3 SLC39A5 SLC39A6 SLC39A7 SLC44A3 SLC45A3 SLC46A3 SLC4A1 SLC52A3 SLC5A11 SLC61A1 SLC66A3 SLC71A2 SLC7A6 SLC7A8 SLC7A9 SLC8B1 SLC9A8 SLC9C2 SLCO1A2 SLCO1B1 SLCO6A1 SLFN13 SLIRP SLITRK2 SLX9 SMAD7 SMAP1 SMARCE1 SMC2 SMC4 SMC5 SMCO4 SMYD4 SNAP47 SNAPC2 SNED1 SNPH SNRNP40 SNRPA1 SNX12 SNX14 SNX16 SNX17 SNX8 SNX9 SOHLH2 SOX13 SOX18 SP1 SP140L SPATA20 SPATA31C1 SPATA31H1 SPATA6 SPC24 SPEF2 SPG7 SPHK1 SPICE1 SPIRE1 SPMIP4 SPOCK3 SPOUT1 SPR SPRYD3 SPX SRD5A1 SRF SRGAP2 SRSF10 SRSF8 SSPN SSR1 SSX2IP ST13 STAM2 STARD10 STARD5 STARD7 STBD1 STEEP1 STK40 STMN1 STMN2 STN1 STRA8 STRC STRIP2 STRN4 STX7 STXBP5 STYXL1 SUFU SULT1B1 SULT4A1 SUMO3 SUPT16H SUPT3H SURF2 SUV39H1 SVOP SWI5 SYCE1L SYCP2L SYNDIG1L SYNE1 SYNGR2 SYNGR3 SYNPO2 SYNPO2L SYNRG SYT1 SYT9 SYTL2 SYVN1 TACC2 TAF1D TAF2 TAF6 TAF7L TAL2 TARS3 TAS2R30 TAS2R5 TASOR TAT TATDN2 TBC1D12 TBC1D20 TBCD TBCK TBX1 TBX19 TBX4 TBXT TCAP TCEA2 TCEAL8 TCF19 TCFL5 TCHP TCIM TCTN1 TCTN3 TDRD1 TDRD12 TEAD3 TECR TEKT5 TERF1 TERF2IP TESC TEX29 TEX30 TEX38 TFDP1 TFF1 TFRC THAP10 THBS3 THEM4 THPO TIAL1 TIAM1 TINAG TIPIN TIRAP TK2 TLCD5 TLE4 TM4SF20 TM4SF4 TM6SF2 TM9SF3 TMC1 TMC2 TMCC2 TMEFF2 TMEM106C TMEM114 TMEM115 TMEM132A TMEM132B TMEM138 TMEM150A TMEM151B TMEM158 TMEM160 TMEM168 TMEM179B TMEM201 TMEM209 TMEM220 TMEM231 TMEM31 TMEM38B TMEM43 TMEM47 TMEM61 TMEM63C TMEM74B TMEM86A TMEM87B TMEM88 TMEM89 TMF1 TMIE TMPO TMPRSS6 TMX1 TNFRSF10C TNFRSF14 TNFSF15 TNFSF18 TNKS2 TNNI2 TNNT1 TNS2 TOMM6 TOMM70 TOP2A TOP2B TOP3A TOPAZ1 TOPBP1 TOR1B TP53I11 TP53TG3B TPCN1 TPD52L3 TPH1 TPTE TPX2 TRAF6 TRAFD1 TRDN TREX1 TRIM15 TRIM17 TRIM31 TRIM32 TRIM35 TRIM38 TRIM39 TRIM40 TRIM43 TRIM44 TRIM49D2 TRIM55 TRIM67 TRIM8 TRIP12 TRMT1L TRPC7 TRPM6 TRUB2 TSN TSPAN6 TSPAN7 TSPAN8 TSPO2 TSPOAP1 TSPYL4 TSPYL5 TTC17 TTC38 TTC39A TTC39B TTC8 TTF1 TTLL2 TTLL3 TTLL5 TTN TUBB4B TUBE1 TUBG1 TUBGCP3 TULP1 TUSC1 TWSG1 TXK TXLNG TXN TXNDC11 TXNDC15 TXNDC16 TXNRD3 TYMS TYRO3 TYSND1 UBC UBD UBE2C UBE2D1 UBE2J1 UBE2S UBE2T UBE4A UBL3 UBL4A UBOX5 UBQLN1 UBR2 UBR3 UBR5 UBR7 UBTFL1 UBXN4 UBXN7 UCK1 UCK2 UCP1 UEVLD UFL1 UGT1A10 UGT2A3 UGT2B10 UGT2B15 UGT2B7 UGT3A1 UHRF1 UHRF2 ULK2 UMOD UMPS UNC119 UNC13A UNC13B UNC13C UNC13D UNC79 UPF3B UPK3BL1 URM1 USH1C USH2A USHBP1 USO1 USP1 USP26 USP34 USP36 USP45 USP47 USP54 USP6 USP7 UTP4 UVSSA VAPB VARS2 VAX1 VAX2 VBP1 VCX3B VGLL4 VIP VLDLR VMA21 VMAC VOPP1 VPS13C VPS26B VPS26C VPS33B VPS37C VPS54 VSNL1 VSTM5 VWA5A VWCE WAC WAPL WASF1 WASHC2C WASHC4 WBP1L WDHD1 WDR11 WDR18 WDR4 WDR41 WDR53 WDR54 WDR70 WEE1 WIPF1 WLS WNT1 WNT10B WNT16 WNT3 WSB1 WTIP WWTR1 XAGE1B XAGE5 XKR8 XPC XRCC3 XRRA1 YIPF3 YME1L1 YTHDC2 YWHAQ YWHAZ ZAR1L ZBTB35 ZBTB47 ZBTB6 ZBTB9 ZC3H12B ZC3H12C ZDHHC1 ZDHHC12 ZDHHC17 ZDHHC24 ZFAND3 ZFAND4 ZFAND5 ZFAT ZFC3H1 ZFP2 ZFTA ZFX ZFYVE19 ZFYVE27 ZFYVE28 ZG16 ZKSCAN3 ZKSCAN7 ZMYM6 ZMYND11 ZMYND12 ZMYND19 ZNF117 ZNF174 ZNF202 ZNF208 ZNF219 ZNF22 ZNF248 ZNF25 ZNF254 ZNF257 ZNF275 ZNF319 ZNF32 ZNF320 ZNF337 ZNF33A ZNF33B ZNF341 ZNF354A ZNF367 ZNF37A ZNF395 ZNF396 ZNF407 ZNF438 ZNF451 ZNF486 ZNF491 ZNF493 ZNF496 ZNF501 ZNF506 ZNF514 ZNF518A ZNF546 ZNF547 ZNF606 ZNF615 ZNF618 ZNF621 ZNF652 ZNF658 ZNF660 ZNF679 ZNF681 ZNF737 ZNF747 ZNF75A ZNF771 ZNF792 ZNF814 ZNF841 ZNF845 ZNF85 ZNF853 ZNF862 ZNF883 ZNG1A ZP3 ZRANB1 ZSCAN26 ZSCAN9 ZSWIM7 ZSWIM8 ZUP1 ZWINT ZYG11B
Column: aging-15-204601-s003.xlsx-LUSC-Table2_Differential_expression_genes_related_CDKN2A_in_TCGA-LUSC
Caption: DEGs between the low and high CDKN2A subgroups of each cancer was summarized in **Supplementary Table 2**

Genes (965): ABCA2 ABCG8 ABHD17A ABHD17B ACP6 ACTA2 ACTB ADAT1 ADI1 ADIPOR2 ADRA2A AGO4 AIFM3 AJAP1 AJUBA AKAP1 AKAP8L AKR7A3 ALDH1A2 ALDH5A1 ALDH6A1 ALDH7A1 ALKAL2 ALKBH2 ALKBH6 ALKBH7 AMBN AMDHD1 AMFR AMHR2 AMOTL2 ANKFY1 ANKMY1 ANKRD24 ANKRD44 ANKS1A ANLN ANTKMT ANTXR1 AOPEP AP4M1 APBA3 APIP APOB APOBEC3B APPL2 AQP9 ARHGAP11A ARHGAP11B ARHGEF39 ARID5B ARL6IP4 ARMC12 ARMH4 ARPC1A ARPC5 ARRDC2 ARSI ASCC1 ASIC3 ASPM ASXL3 ATF4 ATP2C2 ATP5F1D ATP5MGL ATP5MK ATP6V0A4 AURKA AURKB B3GNT9 BBLN BCAN BCAT2 BCL2L2 BCL7B BHMT2 BICRA BID BIN3 BIRC5 BLOC1S1 BLOC1S5 BLTP3A BMERB1 BRD2 BRPF3 BUB1 BUB1B BUD13 BUD23 C10orf67 C11orf71 C11orf86 C12orf42 C17orf67 C19orf53 C1QTNF4 C1RL C21orf58 C6orf89 CA14 CABCOCO1 CACNA1D CAMK1G CAPN12 CARMIL1 CASTOR2 CBARP CC2D1A CCDC106 CCDC171 CCDC174 CCDC54 CCL15 CCL16 CCL3L1 CCL3L3 CCM2 CCNA2 CCNB1 CCNB2 CCND1 CCNDBP1 CCR10 CD63 CDC20 CDC23 CDC25A CDC25C CDC45 CDC6 CDCA3 CDCA5 CDCA8 CDH26 CDH8 CDHR5 CDK1 CDKN2A CDKN2B CDKN3 CDON CDYL CEBPB CENPA CENPI CENPN CEP55 CEP85 CERS4 CFD CHAMP1 CHCHD10 CHRM1 CILK1 CIT CKAP2L CLASRP CLBA1 CLDN14 CLEC4C CLEC4D CLIC6 CLIP2 CLK2 CLRN2 CLSPN CNDP2 CNIH2 CNNM4 CNOT9 COA8 COL11A2 COX5B COX6A2 COX6B1 COX7C CPD CPM CPZ CREB3L2 CREBBP CREBL2 CRLF1 CRYL1 CSNK1E CSNK1G2 CST6 CSTB CTCF CTNNA1 CTNND1 CX3CL1 CXCL2 CXCL3 CYBRD1 CYP26A1 CYP26B1 CYP27B1 CYP2C18 CYP2U1 CYP3A43 CYP4Z1 CYTH1 DBNDD2 DCAF7 DCLK1 DDIT4L DENND1C DENND5A DEPDC1 DET1 DEUP1 DHCR7 DHX16 DIAPH3 DLEC1 DLEU7 DLGAP5 DMGDH DMWD DNAI1 DNAJC12 DNTT DOK3 DPCD DPH6 DPH7 DPP7 DSE DTD1 DTL DTNBP1 DTX3 DUOX2 DUOXA2 DUSP23 DUSP28 DUSP3 DUSP4 DUSP9 DYDC1 E2F1 E2F2 E2F3 E2F7 E2F8 EBPL EDF1 EFCC1 EFEMP1 EFNA4 EGR3 EGR4 EHD2 EIF3K EIF4A3 ELL3 EME1 ENO2 ENPP1 ENTPD5 EPHB1 EPHX3 EPN2 EPS8L1 ERCC1 ERCC6L ERF ERMP1 ERN1 ESCO2 ESPL1 ETV1 EVA1C EVL EXOC2 EXOC3 EXOC6B EYA2 EYA3 FAAP20 FAM114A2 FAM131C FAM162A FAM168B FAM184B FAM193B FAM20C FAM241B FAM47C FAM50A FAM81A FANCA FANCI FAR2 FARS2 FBLN5 FBP1 FBXL12 FBXL20 FBXL7 FCHO1 FEN1 FFAR4 FGF18 FHIT FHL1 FHOD3 FLAD1 FLNA FLT3LG FNDC3B FOCAD FOXM1 FOXP1 FOXR1 FSTL3 FUOM FXYD5 GAGE10 GANC GATAD2A GBGT1 GCNT2 GDAP1L1 GDF7 GDPD1 GEMIN7 GET4 GFRA1 GGN GID4 GINS1 GINS2 GJA9 GJB2 GJB6 GLE1 GLIS1 GLO1 GMNN GOLGA7B GOSR2 GPAT2 GPI GPN1 GPR35 GPX1 GPX4 GRAMD1A GRAMD2B GRID2IP GRIK4 GRIN2D GRTP1 GSTA4 GTSE1 H1-0 H2AB1 H2AC12 H2AC16 H2AC6 H2AC7 H2BC11 H2BC15 H2BC9 H2BW2 H3C1 H4C14 HACD2 HACD3 HAGHL HAND2 HASPIN HBE1 HBG2 HCN4 HES1 HES4 HEY2 HHAT HHIPL1 HIGD2A HILPDA HIVEP3 HJURP HMGB2 HMGN2 HMMR HNRNPF HNRNPK HNRNPR HOMER3 HOXA10 HOXD1 HOXD3 HPS5 HSD17B10 HSD17B11 HTR3B HYDIN HYLS1 ICAM2 ID3 IER2 IER5L IFT27 IGF1R IGFBP3 IGFBPL1 IL20 IL4R IL6R ILRUN INAFM1 INCENP INTS14 IQGAP3 IRF4 IRS4 ISCU ISOC1 ISOC2 ITGA3 ITGA7 JAK3 JMJD4 JPH2 KANK1 KBTBD11 KCNH1 KCNH4 KCNMB4 KCNU1 KDM1B KIAA0319L KIF11 KIF13A KIF18B KIF20A KIF23 KIF26B KIF2C KIFC1 KIT KLHL26 KNL1 KNSTRN KXD1 L1TD1 LAMTOR4 LATS2 LCMT2 LENG9 LGALS1 LIMD1 LIMS3 LMNB1 LOX LRGUK LRRC14B LRRC23 LRRC32 LSM5 LSM7 LTBP4 LZTS2 MACROH2A1 MAFA MAFK MAGEA2 MAMLD1 MAN2A2 MAN2B1 MAP3K3 MAPK10 MAPK14 MAPK8 MAST3 MAT2B MBOAT4 MCM10 MCM3 MCRIP2 MED26 MEIS3 MELK MFAP1 MFGE8 MFRP MFSD11 MFSD6L MGST3 MICOS13 MID1IP1 MKI67 MLEC MLPH MMADHC MMEL1 MMP28 MND1 MNX1 MOCOS MPP4 MRFAP1 MRGPRF MRPL41 MRPL44 MRPL9 MRPS21 MRPS25 MSH6 MSI2 MTG1 MTMR12 MUCL3 MYC MYG1 MYH10 MYL4 MYL6B MYO18A MYO5A MYO5C MZF1 NAA38 NAB2 NACA2 NBL1 NCAPD2 NCAPD3 NCAPG NCAPH NDC80 NDUFA1 NDUFA11 NDUFA13 NDUFA3 NDUFA7 NDUFAF2 NDUFAF3 NDUFB11 NDUFB8 NDUFC1 NDUFS7 NEIL3 NEK2 NEMP1 NEMP2 NENF NEO1 NETO2 NEUROG3 NF2 NFE2L1 NNMT NPC1L1 NPC2 NPDC1 NSD2 NTAN1 NTF4 NTN3 NUDT3 NUMBL NUP153 NUSAP1 OAZ1 OCIAD2 ODAD3 OGFOD2 OIP5 OR1B1 OR1K1 ORC1 OTUD7A P2RX7 P3H3 PABPC4 PAFAH1B2 PAPSS1 PAQR8 PARD6G PARN PAX3 PAXX PBK PCDHB3 PCDHGA11 PCGF2 PCLAF PCNT PCSK1N PCSK9 PDE3B PDGFA PDGFB PDIA4 PDIA6 PDRG1 PDXDC1 PFDN2 PFDN5 PFKFB1 PGLYRP1 PGPEP1 PGRMC2 PHKB PHLDA2 PHLDB3 PIDD1 PIGF PIGG PIK3CB PIMREG PKN1 PLEKHB2 PLEKHO2 PLK1 PLPP1 PLPPR2 PLTP PLXNA3 PNKP PNPLA3 POLA2 POLE3 POLG POLR2F POLR2J POLR2L POMK POMZP3 POU4F1 PPAN PPARG PPFIA1 PPFIBP2 PPIL1 PPP1R12C PPP1R14B PPP1R15A PPP1R35 PRAF2 PRC1 PRDM15 PRIM2 PRKCH PROS1 PROSER2 PRPF31 PRPS1 PRPSAP2 PRR11 PRR22 PSMC3IP PTCH1 PTCHD3 PTGDS PTGES PTGIR PTPRF PTPRJ PTPRS PYDC1 RAB28 RAB39B RABIF RACGAP1 RAD51 RAD51B RAD51C RAD54L RANBP9 RAPGEFL1 RAPSN RASA4 RASL12 RASSF1 RASSF3 RBM20 RBP5 RCN3 RDH5 REDIC1 REPS2 REX1BD RFC3 RFC5 RGMA RGS11 RGS2 RHBDD2 RIPK1 RMI2 RNASET2 RNF113A RNF126 RNF133 RNF39 RNFT2 RP9 RPL13A RPL18 RPL19 RPL21 RPL28 RPL35 RPL36 RPL37 RPL39 RPL3L RPN2 RPP30 RPRD1B RPRM RPRML RPS11 RPS15 RPS16 RPS20 RPS5 RRM2 RTL8C RUMY4 S100A10 S100A11 SAA2 SACK1C SACK1D SAMHD1 SATB2 SAV1 SAXO5 SAYSD1 SCFD2 SCGB3A1 SCNN1D SCRN1 SDC4 SEC61B SELENOM SELENOW SERHL2 SERPINB12 SFRP5 SFSWAP SGO1 SGTA SH2B2 SH2D6 SH3RF3 SH3TC2 SHC2 SHCBP1 SIN3A SIRPB1 SIRT5 SIRT6 SIVA1 SKA1 SKA3 SLC12A9 SLC16A11 SLC16A12 SLC18B1 SLC22A10 SLC25A15 SLC25A23 SLC25A29 SLC25A34 SLC27A5 SLC30A4 SLC38A7 SLC39A4 SLC44A2 SLC68A1 SLC6A20 SLFN13 SMC1A SMDT1 SMG8 SNRNP70 SNRPD2 SNRPF SNTN SNU13 SOBP SOX6 SOX8 SPAG5 SPATC1 SPATS1 SPC24 SPC25 SPIN2B SPOCD1 SPRY4 SPTB SPTLC2 SRBD1 SRP68 SRPK1 SRPK3 SS18L2 SSBP1 SSBP4 SSR1 SSR4 SSUH2 SSX3 STAMBP STK32A STUM STX1A SUCLG1 SUSD3 SYNE3 SYT8 TACC3 TACR2 TADA2A TAF8 TAFA2 TBC1D14 TBC1D19 TBC1D22B TBC1D3C TBX19 TCF15 TCF19 TCF3 TDRD3 TEKT5 TENM2 TFAP2C TGFB1 TGFB1I1 TGIF1 TGOLN2 THAP7 TIMELESS TIMP1 TIMP4 TINF2 TIPE1 TJP2 TK1 TKTL1 TLE5 TM4SF19 TMED10 TMEM106C TMEM107 TMEM117 TMEM147 TMEM14B TMEM151A TMEM237 TMEM254 TMEM44 TMEM86B TMIGD2 TNFRSF12A TNFSF12-TNFSF13 TNNC1 TNNI2 TNS3 TNXB TOP2A TPGS1 TPO TPSAB1 TPSB2 TPX2 TRAPPC5 TREX2 TRIB3 TRIM50 TRIR TRMT1 TRMT61A TROAP TRPM4 TSLIG3B TSPAN13 TTC5 TTK TTR TUB TUBA1A TULP3 TXNDC2 TYMS U2AF1L4 UBA52 UBC UBE2C UBE2G1 UBE2H UBE2T UBE2Z UBE4B UBFD1 UBL5 UBN1 UBQLN1 UBR2 UCN2 UGP2 ULK2 UPP1 UPP2 UXT VMA12 VPS26C VPS35 VSIG10L VTCN1 VWA3B VWA7 WDFY1 WDR13 WDR62 WDR76 WNK3 WNT4 WRNIP1 XAGE2 XIRP1 YIPF4 YJEFN3 YJU2B YKT6 YPEL4 YRDC YWHAQ ZAR1 ZBED1 ZBTB7A ZC3H12A ZC3H12B ZC4H2 ZCWPW1 ZMIZ2 ZNF185 ZNF219 ZNF318 ZNF324B ZNF367 ZNF524 ZNF552 ZNF579 ZNF692 ZNF718 ZNF740 ZNF76 ZNHIT1 ZP3 ZP4 ZSWIM5 ZWINT
Column: aging-15-204601-s003.xlsx-UVM-Supplementary_Table_2_Differential_expression_genes_related_CDKN2A_in_TCGA-UVM
Caption: DEGs between the low and high CDKN2A subgroups of each cancer was summarized in **Supplementary Table 2**

Paper: PMC10085592
